Paper: PMC2268946
Gene lists read by software from the paper's tables and supplementary files (Rummagene). Names were converted to human gene symbols, whatever the organism studied; row order is not kept.

Column: 1471-2407-8-25.nxml--Official_Symbol; 1471-2407-8-25.nxml--Gene
Caption: PCR using commercially available normalized cDNA panels derived from different human tissues (Product no. 6**3**)  Primers used to generate cDNA probes for dot blot hybridizationITIH1ITIH2ITIH3ITIH4ITIH5AMBPTNFAIP6
Genes (7): TNFAIP6, ITIH3, ITIH2, ITIH1, ITIH4, AMBP, ITIH5
